Paper: PMC6843468
Gene lists read by software from the paper's tables and supplementary files (Rummagene). Names were converted to human gene symbols, whatever the organism studied; row order is not kept.

Column: ijerph-16-03861.nxml--Item
Caption: According to the results of **Table 2**  Discriminant validity testEP1EP2EEPMPI1ILECTPI
Genes (5): QPCT, PTGER1, SERPINA1, PRB1, TBXT
